Paper: PMC5103450
Source: Rummagene, which extracts columns of genes from supplementary tables. Genes are given as human symbols even where the study used another organism, and not in the table's order.

Column: 13072_2016_102_MOESM7_ESM.xlsx-Table_S6-Table_S6_List_of_most_statistically_significantly_differentially_expressed_genes_after_siRNA_experiments_for_HOXC6_and_DLX1
Genes (260): AAK1, ABCC9, ABHD5, ABHD8, ACTN4, ADAM7, ADRA2A, AGAP9, AGO2, AHCYL2, AHNAK2, ALYREF, AMMECR1, ANO10, APH1B, API5, ARL8A, ARRB2, ASF1B, ATL2, ATP13A3, ATP6V1B2, BANF1, BARD1, BAZ2A, BOLA2, BRPF3, BTBD7, C19orf12, CA12, CABLES2, CALM3, CAMK2N1, CBL, CBX5, CD276, CD68, CDK16, CDKN2C, CDRT4, CDYL2, CFAP251, CFL1, CHMP2B, CHRNA2, CILK1, COL6A3, CORO1C, CPEB3, CREBL2, CROT, CRTC3, CTAGE9, CYB5B, DBF4, DDI2, DDIT4, DDX47, DEGS1, DEMA1, DICER1, DLX1, DMBX1, DMTN, DNAH1, DNAL4, DOLK, DPM2, DPY19L4, EDC3, EFCAB14, EIF4EBP2, EIF4G1, ELAVL2, ELP5, EMC1, ENTREP3, EPAS1, EPDR1, ERRFI1, F11R, FBXL17, FGFR3, FLOT2, G2E3, GAGE12I, GAGE2C, GALC, GASK1B, GCC2, GHR, GINS1, GJA9, GM2A, GNG10, GOLPH3L, GPER1, GRAMD2B, GSTT2B, HMGA1, HMGXB4, HNRNPA1L3, HOXC4, HOXC6, HSPBP1, HTR3A, ICMT, IGFBP3, IMPA1, INTS2, IREB2, ITGA2, KCNC3, KCTD5, KIAA1191, KLK2, LBR, LCOR, LDHD, LNX2, LRP12, LRP3, LYSET, MACROH2A1, MACROH2A2, MARK2, MAT2B, MDC1, MED12L, MICOS10-NBL1, MID1, MT-ATP6, MT-CO1, MT-CO2, MT-CO3, MT-CYB, MT-ND1, MT-ND2, MT-ND4, MT-ND5, MT-ND6, MTLN, MZT1, NAA15, NAGPA, NAPA, NCS1, NEURL1B, NF2, NLGN1, NOL4L, NPIPB3, NRG4, NUF2, NUTM2A, OAF, OS9, OSBP, PABIR2, PAG1, PCNP, PEDS1-UBE2V1, PER3, PEX10, PEX19, PFKFB3, PIP4K2A, PIP4P2, PLEKHB2, PPARD, PPARGC1A, PPFIA4, PPP1R37, PRAC1, PRKACA, PTP4A2, PTPN1, PTPN21, RAB30, RANBP6, RAPGEF1, RASSF3, RBPJ, RCBTB1, RGS17, RHOU, RNF103, RNF167, RRAS2, RSU1, RUMY3, SAMD8, SCARF1, SDC4, SENP1, SERF1A, SERTAD4, SKI, SLAIN2, SLC25A22, SLC25A32, SLC36A1, SLC39A1, SLC39A6, SLC41A1, SLC6A9, SMARCD2, SMIM14, SNRNP200, SOCS5, SOX12, SPCS3, SPDYE3, SPIN1, SRF, SSH1, STARD3NL, STK35, STK40, SYCP3, SYNGR3, TANGO2, TAX1BP3, TBC1D5, TBX1, TDG, TEF, TEX261, TFAP2C, TGOLN2, TMEM106C, TMEM164, TMEM170A, TMEM9B, TNIP2, TOP1MT, TOP2B, TPH2, TRAPPC1, TTYH3, TVP23C-CDRT4, UBE2Q1, UBE2Z, UBR7, UGT8, USP54, UTS2B, VAMP3, VMA12, WASL, WNT7B, WNT8B, WWTR1, XTBD1, ZBTB34, ZBTB41, ZC3HAV1L, ZNF362, ZNF506, ZNF726

Column: 13072_2016_102_MOESM6_ESM.xlsx-Table_S5-Unnamed_1
Genes (706): AATF, ABT1, ADNP, AEBP1, AGAP3, AHCTF1, AIP, AKAP17A, ALYREF, ANKEF1, ANKRD1, ANKRD22, ANKRD42, ANKRD54, ANKS3, ANKZF1, APEX1, ARID1A, ARID3B, ARID4B, ARNT2, ARX, ASB15, ASB6, ASCC1, ASCC2, ASCC3, ASCL1, ASCL2, ASH2L, ATF5, ATF6, BARD1, BARX1, BATF, BAZ1A, BAZ1B, BCL3, BCOR, BHLHA15, BHLHE40, BLZF1, BMAL2, BMI1, BOLA1, BOLA2, BORCS8-MEF2B, BRCA1, BRCA2, BRF1, BRIP1, BRPF1, BRPF3, BRWD1, BUD31, BZW1, C1D, CAPN15, CASZ1, CBFA2T2, CBFB, CBX3, CBX4, CBX8, CDC5L, CEBPE, CEBPG, CENPB, CENPK, CERS2, CERS4, CHAF1A, CHD4, CIC, CIITA, CLASRP, CNOT3, CNOT6, CRABP2, CREB3L1, CREB3L4, CREM, CTBP1, CTCFL, CTDP1, CTNNBL1, CUX1, DAXX, DBP, DDB1, DDIT3, DDX54, DEAF1, DEDD, DEDD2, DLX1, DLX2, DLX3, DLX4, DLX5, DMBX1, DMRT1, DNAJC2, DNMT1, DNMT3A, DOT1L, DPF1, DR1, DRAP1, E2F1, E2F2, E2F3, E2F5, E2F8, E4F1, EAF1, EBF4, ECD, EHMT1, EHMT2, EIF2AK2, EIF5B, ELAVL2, ELF3, ELF4, ELK1, ELL, ELL3, ELOB, ELOC, EMX1, EN1, ENO1, EOMES, ERCC2, ERF, ESPL1, ESR1, ESRRA, ETV2, ETV7, EWSR1, EZH2, FANK1, FBXL19, FCMR, FIZ1, FMR1, FOXA1, FOXD1, FOXD2, FOXD3, FOXD4L1, FOXD4L3, FOXE3, FOXF1, FOXH1, FOXJ1, FOXK2, FOXL1, FOXM1, FOXP3, FOXP4, FOXS1, FUBP1, FUS, FXR2, GABPB1, GATA3, GATAD2A, GATAD2B, GLI4, GLIS2, GLIS3, GMEB2, GTF2A2, GTF2E2, GTF2F1, GTF2F2, GTF2H2, GTF2H4, GTF2IRD1, GTF3A, GTF3C1, GTF3C2, GTF3C5, GZF1, H1-0, H1-10, H1-2, H1-3, H1-4, H1-5, H2BC11, H2BC15, H2BC21, H2BC5, H2BC9, HAX1, HCFC1, HCLS1, HDAC10, HDAC11, HDAC2, HDAC3, HDAC8, HDGF, HDGFL2, HES1, HES2, HES4, HES6, HESX1, HEYL, HLTF, HMG20B, HMGA1, HMGA2, HMGB2, HMGB3, HMGN1, HMGXB4, HNRNPAB, HNRNPD, HNRNPK, HNRNPR, HNRNPUL1, HOMEZ, HOPX, HOXA11, HOXB13, HOXB2, HOXB6, HOXB7, HOXB9, HOXC10, HOXC11, HOXC12, HOXC13, HOXC4, HOXC9, HOXD13, HSF1, HSF2BP, HTATIP2, HTATSF1, IGHMBP2, IKBKB, IKBKG, ILF2, ILF3, ING1, ING2, INTS12, IRF1, IRF2BP1, IRF3, IRF5, IRF7, IRX5, ISL2, JADE3, JARID2, KDM2B, KDM4A, KDM4B, KDM5B, KDM5C, KHDRBS1, KHSRP, KLF1, KLF16, KNTC1, KRABD3, L3MBTL2, LDB1, LEF1, LHX2, LHX4, LHX9, LIMD1, LMO1, LMX1B, LRRFIP1, LZTR1, MAF1, MAZ, MBD3, MCM2, MCM3, MCM4, MCM5, MCM6, MCM7, MCM8, MED14, MED15, MED20, MED26, MED27, MED30, MED6, MED8, MEF2D, MEIS3, MEN1, MLLT1, MNDA, MNX1, MPLKIP, MSC, MTA1, MTA2, MTA3, MXD3, MYB, MYBBP1A, MYBL1, MYBL2, MYCBP, MYCL, MYCN, MYEF2, MYT1, MZF1, NAA15, NAB2, NAP1L4, NCOA3, NCOA5, NCOA6, NCOR2, NELFA, NELFB, NELFCD, NELFE, NFATC4, NFE2L3, NFKB2, NFKBIB, NFKBIL1, NFYA, NHLH1, NIFK, NKD2, NKRF, NKX2-3, NKX2-5, NKX3-2, NKX6-1, NME2, NMI, NOCT, NONO, NPAS1, NPM1, NR1H2, NR1I3, NR2E3, NR2F6, NRL, NSD2, NSD3, OLIG2, ONECUT2, OTX1, OVOL1, OVOL2, PA2G4, PAPOLA, PARN, PARP1, PATZ1, PAWR, PAX2, PAX9, PBX1, PCBD1, PCBD2, PDCD11, PHF14, PHF19, PHF20, PHF5A, PHF6, PHF8, PHTF1, PIAS3, PIAS4, PITX1, PITX3, PKNOX1, POGK, POLR1A, POLR1B, POLR1C, POLR1D, POLR1H, POLR2B, POLR2D, POLR2F, POLR2G, POLR2I, POLR2J, POLR2K, POLR2L, POLR3A, POLR3C, POLR3D, POLR3E, POLR3K, POU2F2, POU2F3, POU4F1, PPAN, PPARD, PQBP1, PRDM1, PRDM12, PRDM13, PREB, PRICKLE3, PRRX2, PTMA, PTTG1, PYGO2, RAD51, RAD54B, RAI1, RAI14, RARA, RBBP4, RBBP7, RBBP8NL, RBL1, RBM14, RBM15, RBM39, RCOR2, RELB, REXO4, RFX1, RFX5, RFXANK, RING1, RNF19A, RNF2, RNF4, RNPS1, RUNX1, RUNX2, RUVBL1, RUVBL2, SAFB, SAFB2, SALL4, SAP30, SAP30BP, SCAF1, SCAND1, SERTAD3, SFMBT1, SFPQ, SIM2, SIRT7, SIX1, SIX2, SIX3, SIX4, SIX5, SKIL, SLA2, SLC2A4RG, SLF1, SMARCA4, SMARCB1, SMARCC1, SMARCD2, SNAI3, SNAPC3, SNAPC4, SND1, SNRPB, SNRPD1, SOX11, SOX12, SOX13, SOX2, SOX30, SOX4, SP140, SPDEF, SPI1, SPIB, SPOCD1, SRCAP, SREBF1, SREBF2, SRSF1, SRSF10, SRSF2, SRSF9, SS18L1, SSB, SSBP4, SSRP1, SSX1, STAT1, SUGP1, SUGP2, SUPT5H, SUV39H2, SUZ12, TAF10, TAF11, TAF12, TAF15, TAF1A, TAF4, TAF5L, TAF6, TAF6L, TAF9, TARBP1, TARBP2, TARDBP, TAX1BP3, TBX1, TBX2, TBX6, TCEA1, TCEA2, TCEA3, TCERG1, TCF19, TCF20, TCF3, TCFL5, TCOF1, TEAD3, TEAD4, TFAP2A, TFAP4, TFDP1, TFEC, TFPT, TGIF2, THAP7, TIMELESS, TLE3, TLE6, TLX1, TLX3, TOB1, TONSL, TOX3, TP53BP1, TRERF1, TRIB3, TRIM15, TRIM16, TRIM24, TRIM27, TRIP13, TRPS1, TRRAP, TSC22D4, TSG101, TTF2, TULP4, UBE2K, UBN1, UBTF, UPF1, URI1, USF1, USF2, VAX2, VDR, WBP11, WDHD1, WT1, WWP1, XBP1, XRCC3, XRCC5, XRCC6, YBX2, YEATS4, YY1, ZBTB12, ZBTB17, ZBTB22, ZBTB24, ZBTB32, ZBTB35, ZBTB37, ZBTB45, ZBTB6, ZBTB7A, ZBTB7B, ZBTB9, ZC3H4, ZDHHC13, ZDHHC16, ZDHHC21, ZDHHC6, ZDHHC9, ZFP30, ZFP41, ZFP64, ZFPL1, ZFPM1, ZIC1, ZIC2, ZKSCAN4, ZKSCAN5, ZNF100, ZNF107, ZNF124, ZNF138, ZNF146, ZNF16, ZNF165, ZNF174, ZNF18, ZNF184, ZNF20, ZNF200, ZNF205, ZNF207, ZNF212, ZNF213, ZNF217, ZNF239, ZNF250, ZNF251, ZNF263, ZNF267, ZNF273, ZNF280A, ZNF281, ZNF282, ZNF296, ZNF3, ZNF30, ZNF326, ZNF335, ZNF341, ZNF354A, ZNF382, ZNF384, ZNF410, ZNF43, ZNF440, ZNF443, ZNF444, ZNF446, ZNF467, ZNF469, ZNF48, ZNF480, ZNF490, ZNF496, ZNF500, ZNF512B, ZNF513, ZNF524, ZNF544, ZNF581, ZNF586, ZNF587, ZNF593, ZNF606, ZNF623, ZNF627, ZNF653, ZNF669, ZNF675, ZNF695, ZNF707, ZNF71, ZNF713, ZNF714, ZNF738, ZNF74, ZNF747, ZNF75A, ZNF76, ZNF764, ZNF765, ZNF768, ZNF785, ZNF80, ZNF85, ZNF875, ZNF90, ZNF91, ZNF92, ZNF93, ZNFX1, ZSCAN16, ZSCAN22, ZSCAN32, ZSCAN9, ZSWIM4

Column: 13072_2016_102_MOESM6_ESM.xlsx-Table_S5-Unnamed_4
Genes (536): AATF, ABTB3, ADNP2, AGAP3, AKAP17A, ALX3, ANKRD10, ANKRD22, ANKRD54, ANKS3, ANKZF1, APEX1, ARID1A, ARID3A, ARID3B, ARID4B, ARNT2, ASB6, ASCC2, ASCL1, ASXL1, ATF4, ATOH1, BARX2, BATF3, BCL3, BCOR, BHLHA15, BOLA2, BRCA1, BRD8, BRF1, BRPF1, BRPF3, BTAF1, BTF3, BUD31, CAPN15, CBX3, CBX4, CBX8, CDX1, CEBPA, CEBPG, CENPK, CERS2, CERS4, CHAF1A, CHD8, CITED2, CLASRP, COPS5, CRAMP1, CREB3L1, CREB3L4, CREBZF, CTDP1, CTR9, CUX1, CUX2, CXXC1, DAB2, DAXX, DDX5, DDX54, DEDD, DLX1, DLX2, DLX5, DLX6, DMAP1, DMRTA1, DMTF1, DNAJC2, DNMT1, DNMT3A, DOT1L, DRAP1, E2F1, E2F2, E2F3, E2F5, E2F8, E4F1, EBF2, EDF1, EEF1A1, EHMT1, EIF2AK2, ELAVL2, ELF2, ELK1, ELK4, ELL, ELL2, ELL3, ELOB, ELOC, EN2, ERCC3, ERCC6, ERG, ESPL1, ESRRA, ESRRG, EWSR1, EYA3, EZH2, FEV, FIZ1, FOXA1, FOXD1, FOXD3, FOXD4, FOXD4L1, FOXH1, FOXJ1, FOXK2, FOXM1, FOXN4, FOXO3, FOXP4, FOXS1, FUBP3, FUS, GABPB1, GATA2, GATA4, GATAD1, GATAD2A, GCFC2, GCM1, GLI4, GMEB2, GSC, GTF2A1L, GTF2IRD1, GTF3A, GTF3C2, GTF3C5, H1-0, H1-10, H1-2, H1-3, H1-4, H1-5, H1-6, H2BC15, H2BC21, H2BC5, HCFC1, HDAC1, HDAC10, HDAC2, HDAC8, HDGF, HDGFL2, HES4, HES6, HESX1, HEY2, HEYL, HIC2, HIPK2, HLX, HMG20B, HMGA1, HMGB3, HMGN1, HMGXB3, HNF1A, HNF4G, HNRNPAB, HNRNPD, HNRNPK, HNRNPR, HOMEZ, HOXA9, HOXB13, HOXC13, HOXC4, HOXC5, HOXC6, HOXC9, HSF1, HSF2BP, HSF4, ING2, INSM1, IRF3, IRX2, IRX4, IRX5, JRK, KDM2A, KDM4B, KDM5B, KDM5C, KDM5D, KHDRBS1, KHSRP, KLF1, KLF15, KLF16, L3MBTL2, L3MBTL3, LHX4, LMX1B, LRRFIP1, LZTR1, MAF1, MAFK, MAML1, MAML3, MAZ, MBD2, MBD3, MCM2, MCM5, MCM7, MED14, MED16, MED17, MED23, MED26, MEN1, MLLT1, MLLT3, MLX, MNX1, MSL3, MTA1, MTF2, MXD3, MYBBP1A, MYBL2, MYEF2, MZF1, NAA15, NAP1L2, NELFCD, NELFE, NFE2L3, NFKB2, NFKBIB, NFKBIL1, NFX1, NFYA, NHLH1, NIFK, NKX2-3, NKX3-1, NKX6-1, NME2, NOCT, NONO, NOTCH3, NPAS2, NR2E1, NR2F6, NRIP1, NSD2, NUPR1, OTX1, OVOL2, PA2G4, PAPOLA, PATZ1, PAX1, PAX9, PBX3, PCBD1, PCGF2, PHB2, PHF13, PHF14, PHF21B, PHF6, PHF7, PHF8, PHTF1, PIAS3, PMS1, PNN, PNRC2, POLR1C, POLR1H, POLR2E, POLR2F, POLR2G, POLR2H, POLR2I, POLR2J, POLR2L, POLR3D, POLR3E, POLR3H, POLR3K, POU5F1B, POU6F1, PPAN, PQBP1, PRDM12, PREB, PRP4K, PTMA, PTTG1, RAD51, RBAK, RBBP4, RBBP8NL, RBCK1, RBM14, RBM15, RBM15B, RBM39, RBMX, REXO4, RFX6, RLIM, RNF4, RNPS1, RORC, RREB1, RUVBL1, RUVBL2, RYBP, SAFB, SAFB2, SAP30, SCAF1, SCAND1, SCMH1, SCML2, SF1, SFMBT1, SIM2, SIRT4, SIRT7, SIX1, SIX4, SLC2A4RG, SLF1, SMARCA4, SMARCB1, SMARCC1, SMARCD2, SNAPC2, SNAPC4, SND1, SNRNP27, SNRPB, SOX12, SOX14, SOX4, SOX8, SPDEF, SPOCD1, SPZ1, SREBF1, SRSF1, SRSF2, SRSF5, SRSF9, SS18L1, SSB, SSBP4, SSRP1, SUB1, SUGP1, SUPT5H, TADA3, TAF10, TAF11, TAF15, TAF4, TAF6L, TAF9, TARBP1, TARBP2, TARDBP, TBPL1, TBX1, TBX10, TCEA1, TCEA3, TCF15, TCF3, TCOF1, TFAP4, TFDP1, TGIF2, TIMELESS, TLE1, TLE3, TONSL, TOP2B, TOX3, TP53, TRIB3, TRIM24, TRIM25, TRIM27, TRIM28, TRIM33, TRIP13, TSG101, TULP4, UBTF, UPF1, VAX2, VHL, WBP11, WDHD1, WT1, XAB2, YBX1, YBX3, YEATS4, YY1, ZBTB10, ZBTB12, ZBTB16, ZBTB18, ZBTB2, ZBTB3, ZBTB32, ZBTB33, ZBTB34, ZBTB35, ZBTB48, ZBTB7B, ZDHHC13, ZDHHC16, ZDHHC9, ZFP28, ZFP41, ZFP64, ZFPL1, ZFPM1, ZHX3, ZIC2, ZNF107, ZNF112, ZNF124, ZNF138, ZNF140, ZNF141, ZNF146, ZNF169, ZNF174, ZNF18, ZNF195, ZNF197, ZNF200, ZNF202, ZNF207, ZNF212, ZNF213, ZNF22, ZNF222, ZNF229, ZNF234, ZNF239, ZNF24, ZNF250, ZNF251, ZNF254, ZNF26, ZNF263, ZNF264, ZNF274, ZNF277, ZNF280B, ZNF285, ZNF3, ZNF311, ZNF317, ZNF326, ZNF335, ZNF33A, ZNF354A, ZNF354B, ZNF37A, ZNF382, ZNF418, ZNF419, ZNF43, ZNF433, ZNF446, ZNF467, ZNF48, ZNF480, ZNF502, ZNF507, ZNF512B, ZNF513, ZNF544, ZNF558, ZNF565, ZNF566, ZNF571, ZNF580, ZNF581, ZNF582, ZNF583, ZNF589, ZNF593, ZNF599, ZNF623, ZNF626, ZNF627, ZNF638, ZNF653, ZNF695, ZNF7, ZNF707, ZNF714, ZNF74, ZNF75A, ZNF76, ZNF764, ZNF768, ZNF786, ZNF8, ZNF80, ZNF85, ZNF92, ZNF93, ZNHIT3, ZSCAN16, ZSCAN2, ZSCAN21, ZSCAN22, ZSCAN32, ZZZ3

Column: 13072_2016_102_MOESM6_ESM.xlsx-Table_S5-Unnamed_7
Genes (725): ABL1, ABTB1, AEBP1, AFF3, AGAP3, AHCTF1, AKAP17A, ALX3, ALYREF, ANKRD10, ANKRD49, ANKRD53, ANKRD55, ANKS3, APBB2, APEX1, AR, ARID4B, ARX, ASCC2, ASCL1, ASXL1, ATF4, ATF6B, ATF7, BACH1, BARX2, BATF, BATF3, BAZ1A, BAZ1B, BCL11A, BCL11B, BCL3, BCL6, BCL6B, BDP1, BHLHE41, BIN1, BLZF1, BMAL2, BOLA2, BORCS8-MEF2B, BPTF, BRCA1, BRCA2, BRD1, BRF1, BRIP1, BTF3, BUD31, CAPN15, CAVIN1, CBFB, CBX3, CEBPA, CEBPB, CEBPE, CENPB, CENPK, CERS2, CERS3, CERS4, CHAF1A, CHD2, CIC, CIITA, CITED4, CLASRP, CNOT2, CNOT3, CNOT4, CNTRL, COIL, COPS2, COPS5, CRAMP1, CREB3L3, CREB3L4, CREB5, CREBBP, CTBP1, CTDP1, CTNNBL1, CUX1, CXXC1, DAB2, DAXX, DDB2, DDIT3, DDX20, DDX54, DEAF1, DEDD, DEDD2, DEK, DHX38, DIDO1, DLX1, DLX2, DLX4, DLX5, DLX6, DMAP1, DMRT3, DMTF1, DNAJC2, DNMT1, DNMT3A, DOT1L, DPF1, DPF2, DPF3, DRAP1, E2F1, E2F2, E2F3, E2F4, E2F6, E2F8, E4F1, EBF1, EBF2, EBF3, EBF4, EDF1, EED, EHMT2, ELAVL2, ELF2, ELF4, ELK1, ELK3, ELL, ELL2, ELOC, EN1, ENO1, EOMES, EP300, EP400, EPAS1, ERF, ERG, ESPL1, ETS1, ETS2, ETV5, ETV6, ETV7, EZH2, FBXL19, FCMR, FIZ1, FLI1, FOSL1, FOXD2, FOXG1, FOXH1, FOXJ2, FOXM1, FOXN3, FOXO3, FOXP3, FOXS1, FXR1, GABPB1, GATAD1, GATAD2A, GFI1, GLI2, GLI3, GLIS1, GMEB2, GON4L, GTF2E2, GTF2F1, GTF2F2, GTF2H1, GTF3A, H1-5, H2BC11, H2BC15, H2BC5, H2BC9, HCFC1, HCLS1, HDAC10, HDAC5, HDAC7, HDAC9, HDGF, HDGFL2, HELZ2, HES4, HEXIM1, HEY1, HEY2, HEYL, HHEX, HIC1, HIC2, HINFP, HIPK2, HIVEP1, HIVEP3, HLX, HMG20B, HMGA2, HMGN2, HMGN3, HMGXB3, HMGXB4, HNF1A, HNF4A, HNF4G, HNRNPAB, HNRNPD, HNRNPUL1, HOXA13, HOXA3, HOXA4, HOXB13, HOXC12, HOXC8, HSF1, HSF4, HTATIP2, ID2, ID3, IFI16, IGHMBP2, IKBKB, IKBKG, IKZF1, IKZF3, ILF3, ING2, ING4, IRF3, IRF7, IRF8, IRF9, IRX3, ISL2, JAZF1, JDP2, JMJD1C, KANK2, KDM2A, KDM2B, KDM4B, KDM4C, KDM5C, KHDRBS1, KHSRP, KLF16, KLF7, KLF8, KMT2E, KNTC1, KRABD3, KRABD4, L3MBTL1, L3MBTL4, LDB2, LEF1, LHX2, LIMD1, LYL1, LZTR1, LZTS1, MAF, MAFB, MAFG, MAFK, MAML1, MAML3, MAP3K7CL, MAX, MAZ, MBD1, MBD3, MCM2, MCM5, MCM6, MCM7, MDM4, MED12, MED15, MED16, MED17, MED26, MED6, MED8, MEF2C, MEF2D, MEIS1, MEIS3, MEN1, MEOX1, MIS18BP1, MLXIP, MLXIPL, MNDA, MNT, MNX1, MRTFA, MSC, MSL3, MSX1, MTA1, MTA2, MTF2, MXD1, MXD3, MXD4, MXI1, MYB, MYBBP1A, MYBL1, MYBL2, MYC, MZF1, NAA15, NAB1, NAB2, NCOA3, NCOA6, NCOR2, NELFA, NELFE, NFATC1, NFATC3, NFATC4, NFE2, NFE2L3, NFIA, NFIB, NFIX, NFKB1, NFKB2, NFKBIB, NFKBIZ, NFRKB, NFX1, NHLH1, NIFK, NKD2, NKX2-8, NKX3-2, NME2, NMI, NOCT, NONO, NOTCH3, NOTCH4, NPAS1, NPM1, NR1D1, NR1H2, NR1H3, NR1H4, NR3C1, NRF1, NSD2, NUPR1, OTX1, PA2G4, PARN, PAX9, PBX4, PCBD2, PCGF6, PDLIM1, PER1, PER2, PHB2, PHF12, PHF13, PHF14, PHF19, PHF20, PHF21A, PIAS3, PIR, PITX1, PLAGL1, PLAGL2, PML, PMS1, PNN, POLR1C, POLR1D, POLR1E, POLR2C, POLR2D, POLR2F, POLR2H, POLR2I, POLR2J, POLR2J2, POLR3D, POLR3H, POU2F1, POU2F2, POU4F3, POU5F1, POU5F1B, PPAN, PPARD, PPARGC1B, PQBP1, PRDM1, PREB, PRICKLE3, PRRX1, PRRX2, PTTG1, PWP1, RAD51, RAD54B, RAI1, RAI14, RARA, RARG, RB1, RBAK, RBCK1, RBFOX2, RBL1, RBM39, RBPJ, RELA, RELB, REXO4, RFX1, RFX2, RFX7, RGS14, RLF, RNF19A, RNPS1, RORA, RORC, RUNX1, RUNX2, RUNX3, RUVBL2, SAFB, SAFB2, SALL4, SAP30, SAP30BP, SATB2, SCAF1, SCAND1, SCMH1, SCML1, SERTAD2, SF1, SFSWAP, SHOX2, SIN3B, SIRT2, SIX1, SKI, SLA2, SLC2A4RG, SLF1, SMAD9, SMARCB1, SMARCD1, SNAI1, SNAI3, SNAPC2, SNAPC4, SND1, SNRPB, SNRPD1, SOX1, SOX11, SOX12, SOX3, SOX9, SP110, SP140, SP8, SPDEF, SPEN, SPI1, SPIB, SPOCD1, SRCAP, SREBF1, SRSF2, SSRP1, STAT2, STAT4, STAT5A, STAT5B, SUPT5H, SUPT7L, TADA2A, TAF10, TAF11, TAF12, TAF1C, TAF4, TAF4B, TAF5, TAF9, TAL1, TAL2, TBC1D22A, TBC1D2B, TBP, TBX15, TBX19, TBX21, TCEA3, TCERG1, TCF19, TCF20, TCF3, TCF4, TCF7, TCF7L2, TCOF1, TEAD4, TFAP4, TFE3, TFEB, TFEC, TFPT, TGFB1I1, TGIF2, THAP7, TIAL1, TLE1, TNFAIP3, TONSL, TOX2, TP73, TRIB3, TRIM15, TRIM21, TRIM22, TRIM25, TRIM28, TRIP13, TSC22D3, TSHZ1, TULP3, TWIST1, UBN1, USF2, VAX2, VENTX, VSX1, WDHD1, XAB2, XRCC3, YAF2, YBX1, YBX2, YBX3, YEATS2, ZBTB11, ZBTB12, ZBTB14, ZBTB17, ZBTB25, ZBTB32, ZBTB34, ZBTB35, ZBTB39, ZBTB45, ZBTB48, ZBTB7A, ZC3H4, ZDHHC9, ZEB1, ZEB2, ZFP14, ZFP30, ZFP41, ZFP64, ZFP82, ZFPL1, ZFPM1, ZHX2, ZIC2, ZNF101, ZNF114, ZNF12, ZNF133, ZNF140, ZNF142, ZNF146, ZNF154, ZNF155, ZNF160, ZNF169, ZNF174, ZNF175, ZNF182, ZNF195, ZNF2, ZNF200, ZNF202, ZNF205, ZNF207, ZNF212, ZNF213, ZNF217, ZNF219, ZNF22, ZNF222, ZNF224, ZNF225, ZNF226, ZNF227, ZNF23, ZNF230, ZNF232, ZNF234, ZNF235, ZNF248, ZNF251, ZNF256, ZNF26, ZNF263, ZNF264, ZNF266, ZNF267, ZNF273, ZNF276, ZNF282, ZNF283, ZNF286A, ZNF292, ZNF3, ZNF302, ZNF317, ZNF319, ZNF333, ZNF335, ZNF337, ZNF34, ZNF341, ZNF343, ZNF345, ZNF350, ZNF382, ZNF383, ZNF384, ZNF385A, ZNF394, ZNF395, ZNF398, ZNF404, ZNF408, ZNF416, ZNF417, ZNF418, ZNF419, ZNF423, ZNF429, ZNF43, ZNF431, ZNF432, ZNF436, ZNF446, ZNF449, ZNF461, ZNF462, ZNF467, ZNF469, ZNF473, ZNF491, ZNF496, ZNF507, ZNF512B, ZNF513, ZNF514, ZNF519, ZNF524, ZNF546, ZNF550, ZNF557, ZNF565, ZNF566, ZNF567, ZNF581, ZNF587, ZNF592, ZNF595, ZNF596, ZNF615, ZNF638, ZNF646, ZNF671, ZNF688, ZNF7, ZNF70, ZNF707, ZNF708, ZNF71, ZNF747, ZNF75A, ZNF75D, ZNF766, ZNF768, ZNF785, ZNF79, ZNF80, ZNF862, ZNF90, ZNFX1, ZSCAN21, ZSCAN22, ZSCAN31, ZSCAN5A, ZSWIM4
